Paper: PMC7508945
Source: Rummagene, which extracts columns of genes from supplementary tables. Genes are given as human symbols even where the study used another organism, and not in the table's order.

Column: 41467_2020_18536_MOESM3_ESM.xlsx-Fig_S2a-Unnamed_0
Genes (5): NPY1R VIPR1 SLC15A1 SLC2A2 SLC5A1
